Paper: PMC13598362
Source: Rummagene, which extracts columns of genes from supplementary tables. Genes are given as human symbols even where the study used another organism, and not in the table's order.

Column: Table1.docx-0-Genes
Genes (14): FGFR2, GATA3, SMAD1, HNF4A, SOX2, GATA4, POU5F1, SMAD5, CDX2, GATA6, BMPR1A, FGFR1, SOX17, GAPDH
